Paper: PMC9477735
Gene lists read by software from the paper's tables and supplementary files (Rummagene). Names were converted to human gene symbols, whatever the organism studied; row order is not kept.

Column: 41586_2022_5125_MOESM11_ESM.xlsx-Extended_Data_Fig_4b-Extended_Data_Fig_4b
Genes (11): NAGK IFNB1 NFKBIA RIPK2 NOD2 DPEP1 CXCL10 OASL IFIT1 TNF IL1B

Column: 41586_2022_5125_MOESM5_ESM.xlsx-Suppl_Table_2-Target_gene
Caption: RNA was isolated from **2**  qPCR primers qPCR primers used in this study are provided indicating the species, target gene, the orientation and the respective sequence
Genes (11): IFNB1 NFKBIA IL1B RIPK2 TNF NOD2 IFIT1 OASL CXCL10 NAGK GAPDH
